Paper: PMC10241998
Source: Rummagene, which extracts columns of genes from supplementary tables. Genes are given as human symbols even where the study used another organism, and not in the table's order.

Column: DataSheet_2.xlsx-Blad2-Gene
Caption: presence of a functional innate immune signalling ( Figure 7 ; Table 4 and **Supplementary File 2**)  DEG and pathway analysis hiPSC-neurons  Click here for additional data file
Genes (762): CDK4 BCL2L1 PLEK LTBR MEFV GAB2 STAT5B CD70 ACSL1 IFITM3 MAP3K5 ITPR3 RAC2 IFIH1 TNFRSF9 SOCS3 CXCL16 OAS1 PRKCSH IFIT1 AKT2 DEFA4 IFNW1 IL10 CCL5 CD79A CD68 CCR6 ENTPD1 EIF3F MS4A7 SIGIRR CXCR1 KIR2DL1 BLK RPS6KB1 SMAD3 MAP2K2 MYD88 IL5RA CCRL2 EPHX2 MARCO TXN TANK IFITM1 TRIM6 CARD16 PARP1 AP1G1 ITLN1 CPA3 FPR1 CCL17 TIGIT ICOSLG LRG1 AIM2 HLA-DPB1 SELENOS NRAS PLIN4 OSM NKG7 CASP8 DTX3L TPP1 MARCKS DNAJA2 TIMP2 IL13 UBA52 NCR3 CD38 MAFB IL6R TNFRSF18 CCL26 IFIT2 IL18 CD276 LCP2 XCR1 ITGAE TNFRSF17 ALOX15 IFI35 NTNG2 NCF1 NPC2 DDOST IL36B RAB31 CBFB IL33 APOBEC3G GLA PECAM1 UBE2N SLC2A3 CXCL8 CRK RNF31 ATP6V0D1 TOLLIP P2RX7 CD81 GUCY1B1 WIPI1 HAVCR2 F5 LTB IFNB1 IRF3 ARRB2 SPI1 BCL6 IL17A NOD2 TRAT1 IKBKG PTGS2 ISG15 IFNL4 IL1RAPL1 TNFSF4 CBL CTSG REL RUNX3 SERPINA1 IFNL1 RPS6KA1 ICOS PXN CEBPB PAK1 GZMH IL17RA NEU1 IL13RA2 IL22RA2 MVP TNFRSF25 ACSL4 ATG10 IL36R PIK3CB IDO1 PLG ERN1 PLCG2 HLA-DQB1 NRDE2 IL13RA1 SEM1 MRPS7 IL12B TLR2 GSK3B CCL11 CTSA NFATC4 SOD1 LDHB EBI3 CHUK SAMHD1 ITGB7 DIABLO NT5E CCL23 CXCL3 STAT1 CASP10 TBXAS1 LAMP1 CEACAM3 ITGAX CALM1 CXCL17 GUCY1A1 CCL18 IL9R C2 CD40 IL3RA CD69 KLRC1 SCARB2 SIRPA KDM6B CCL20 PTPN6 STAT4 CD247 FAS MAPKAPK2 HSP90AA1 NLRP3 TBP HLA-DMB TCF7 TNFSF10 GLB1 APBB1IP IL17RC GZMB IL17D JUN IRAK4 CD2 FCGR2A CSF1 DHX58 MAPK13 MAPK8 CXCL10 SH2D1A MDFIC CD36 RIPK1 RNASEL IL23R EOMES KIR2DL3 PLAU CXCL12 MAP2K4 CUL1 CYSTM1 PTPN4 FPR2 CXCL2 LCP1 CCL19 STAT2 IL2RG LEF1 CTSL ACSL3 MS4A2 ALOX5 STAT5A CD80 CD14 STT3B TNFRSF10B ATM TGFB1 CBLB IL20 FASLG IL36G TAP2 NAE1 PSMB8 IL4R HCST AP1S2 LAG3 MAPK1 TNFSF9 IL25 PRDM1 APOL6 MAP3K7 JAK1 CD3D NFE2L2 NLRC5 BCR IL36RN ADORA2A LILRA6 CREBBP C5 CCR5 IRF7 ALAS1 TMEM140 CX3CL1 YWHAQ MTOR ITGAM IL6 HLA-A JAML HSP90B1 GBP4 IL1R1 IL17F ATG12 LIMK2 ALOX5AP CSF1R NOS2 CD3G CD4 SYK FOS NFKB1 LYN CSF2RB IFNA5 IL32 ATG13 PTGER2 CD44 NEO1 CCR2 TGFBR2 CCR9 TXK TAP1 IL18BP VEGFA LTC4S IL11 IL31 C3AR1 ANPEP IL27 PIK3R3 CTSZ MAP2K7 IL31RA CFLAR MRC1 IL7R DDAH2 AGT PLEKHA1 LILRB2 TRIM56 IL12A ITGB2 PIK3R6 EGLN1 SMAD4 XAF1 HSP90AB1 ACKR2 HLA-DMA BATF PIK3R4 VRK3 CD86 IFIT3 CD19 IL17B CCR10 GATA3 IL17C C3 MS4A1 IRF1 IL1B VSIR IKBKE PIK3CG GBP2 PGK1 PSMB10 IL1RN CARD11 JAK2 SP100 HLA-C IL4 NCF4 RGMA CASP1 DDX5 PYCARD CAP1 MGAM IL18R1 PPIA XBP1 ULK1 IL22 HCK RIGI SP1 CSF3R TLR7 ACKR3 CCL16 WAS IL2RA CCL21 CYP2E1 MIF PIK3R5 SSR1 VAMP3 CCL1 IL22RA1 IRF9 DNAJC10 AKT1 ATG4A IFNLR1 IL11RA PELI1 IFNAR2 GK MLKL ETS1 ALPK1 UBE2L6 C1QBP IL19 TLR6 MCL1 CCL24 CCR1 RAB7A IL23A IL16 CCL8 TNFRSF1A IL1A CD163 PARP9 RELB IL18RAP MYC IL12RB2 CTLA4 IL24 SELL MAP3K8 NCF2 TYK2 HPRT1 TLR1 STRAP C5AR1 BNIP3 CD59 TYROBP TRAF2 LAT2 RAB5C CD22 TGFB2 PANX1 PRKCA EIF2AK2 STAT3 IL12RB1 MAF ACKR4 JUNB RASGRP4 RBPJ OAS3 RPS6KA3 BDKRB1 LCK CXCL9 IFI6 TRIM25 HLX PTK2B SOCS1 THBS1 PSTPIP1 TLN1 TRAF3 LRRK2 VWF PIK3C3 PTPRC MS4A4A LCN2 CASP3 CXCR2 IL21R HK3 CD27 IFNA6 LANCL1 VCAM1 IRF4 GNS THOP1 HDC HLA-B TCIRG1 GBP5 IL20RB SORT1 PRF1 RSAD2 ATP6AP2 CTSW NFATC2 RHOG NFAT5 PIK3CD FCGRT CD28 ALOX12 FOXO1 RAF1 FYN AIF1 GADD45B FCAR TRIM22 CXCL14 CSF2 NOTCH1 TRIM33 GBA1 MAP3K3 GNLY BCL3 SIGLEC5 GPX7 STK11IP IGFBP7 HLA-DOB FURIN CRP IL1RAP IFNG CXCL5 CASP4 RB1CC1 SDHA ACVR1 CCNC CCR4 MKNK1 KLRB1 DDIT3 OAS2 NFATC1 CCR7 FCRL4 ATF6 CD244 APEX1 NFKB2 MAP1LC3A LITAF TRAF6 CCL25 CD8B GSTM4 IFI27 SELE IFNAR1 CD8A KLRK1 CXCR3 TLR4 IL37 TXNIP IL38 MT2A HLA-DPA1 IL20RA IL10RA PFKFB3 APP IL2RB CASP5 PDHB IL21 ATP6V1B2 HLA-DRA CCL28 IL3 IKBKB ACOX1 SLC11A1 TAB2 NLRC4 ATF4 PIK3CA RIPK3 IFNK CCR8 CTSS CXCR5 IL2 PELI2 ATG7 CCL27 IFI44 IL1RAPL2 TNFSF13B IL36A IFI16 IL26 HLA-E LAMP2 FGR KPNB1 CXCL1 CDH1 PSAP TNF ZAP70 ELANE STING1 LGALS3 PSEN1 RBCK1 NDUFS8 CD6 IL27RA CCL14 MAPK9 IFNA8 PRCP ITGAL TRIM21 BST2 CCR3 OASL OS9 IRAK1 GZMA TRIM5 STAT6 LAMP3 CGAS IFNA2 RIPK2 MSRA PRKCD TCN2 ATF2 IL9 BPI CXCR6 SMAD5 IL7 ADAR LIF BDKRB2 TBX21 LILRA5 RASGRP1 PLAUR MX1 EIF2AK3 LILRA3 TLR5 NAMPT ITK PRKCQ CXCL13 CD3E NOX1 GUSB CSF2RA AKT3 LTA4H HAMP HMGB1 PLAT OAZ1 MME AP1M1 RACK1 TLR8 IL17RE CXCL6 IL5 MAVS IL15 ACE TIFA ABCF1 TGFB3 ADGRE5 HPGD BCL2 NFATC3 BECN1 FOXP3 CD40LG TNFRSF4 IL17RB CD84 RNF135 IFITM2 DERL1 CCL7 PSMB9 RNF114 CSF3 IRAK3 PDCD1 IFNGR2 TAB1 EVL TBK1 IL1R2 MAPK14 DYSF ADGRG3 NLRP1 IL34 HMOX1 NMT1 IL10RB MAP3K1 ICAM3 TMPRSS2 JAK3 HERC5 IL6ST AHR TLR9 GCA MAP2K3 PLCG1 LTF TNFSF18 KRAS KLRD1 TLR3 PDCD1LG2 RELA CX3CR1 CD209 IL15RA CXCR4 ZBP1 CR1 FBXO6 GBP1 S100A12 ALPL ULK2 NGLY1 IL33R LAT CD1E CXCL11 NCR1 PTGER4 CCL13 SOD2 CCL15 CD274 IL17RD CD79B TRAM1 CCL22 CCL2 ATG3 SUGT1 HLA-DQA1

Column: DataSheet_3.xlsx-DEG_lipo_control_vs_lipo_pdAT-ensembl_gene_id; DataSheet_3.xlsx-DEG_lipo_control_vs_lipo_pdAT-uniprot_gn_symbol
Caption: as well as magnitude of gene transcription. ( Figure 7 ; Table 4 and **Supplementary File 3**)  DEG and pathway analysis hiPSC-macrophages  Click here for additional data file
Genes (101): TRIM26 INPP5B NME1-NME2 CLEC18C APOL6 GPAM ISG15 LY6E PARP14 HLA-C STAC3 MX1 THAP12 SAMD9L SLFN5 TCF7L1 KRT8 STAT1 KPNA5 CMPK2 ZC3HAV1 SP110 ZNF641 ZCCHC9 STX10 ARL4A SECTM1 CERCAM HERC5 IFI16 DOCK6 APOL2 LGALS3BP MX2 GBP3 EIF2AK2 HLA-E TESK1 HYOU1 LIPM CIMIP7 BACH1 C1GALT1 USP15 RNF213 ARPC5 LAP3 SLC27A1 FCGR2B MROH1 UBE2L6 PON3 SMIM15 PMAIP1 GBP2 SP100 HELZ2 MBIP KCNH6 PLAAT4 DNAAF6 USP25 GNB4 VCAM1 ACO1 BIRC5 IRF9 MYO1F C1R SLC15A3 DTX3L CRTC1 IFT46 NFAM1 IFIT5 B2M FAF2 BST2 PLPP7 SAMD9 SLC25A23 PHYHD1 PHACTR3 IFI27 TRIM25 RSAD2 IRF7 GABRE HLA-B IFI44L IFIH1 IFI6 PFDN1 ZNF865 SLC8A3 GBP1 CNP IFI44 MT2A PLSCR1 TRIM21

Column: DataSheet_3.xlsx-DEG_CF_VZV_vs_CF_VZV_IFNa2-ensembl_gene_id
Caption: as well as magnitude of gene transcription. ( Figure 7 ; Table 4 and **Supplementary File 3**)  DEG and pathway analysis hiPSC-macrophages  Click here for additional data file
Genes (55): LGALS3BP DTX3L IFI44L SLFN5 MX1 BTN3A3 CMPK2 PLSCR1 IFI44 APOL2 STAT1 APOL1 TRIM25 TRIM21 HLA-B SLC15A3 MX2 LAP3 EIF2AK2 HELZ2 OGFR H2BC6 ZC3HAV1 PARP9 BTN3A1 SDHB SAMD9 PSMB8 LY6E RNF213 APOL6 HERC5 STAT2 IFI27 PARP14 UBE2L6 SP110 AQR ISG15 BTN3A2 B2M IFIH1 HLA-F TRIM69 BST2 SP100 DHX58 HLA-C RSAD2 HLA-E PSMB9 IFI16 HLA-A LGALS9 DDX60

Column: DataSheet_3.xlsx-DEG_CF_VZV_vs_CF_VZV_IFNa2-uniprot_gn_symbol
Caption: as well as magnitude of gene transcription. ( Figure 7 ; Table 4 and **Supplementary File 3**)  DEG and pathway analysis hiPSC-macrophages  Click here for additional data file
Genes (54): PLSCR1 UBE2L6 OGFR SP100 BTN3A3 IFI44 AQR APOL2 HLA-E HLA-C MX2 HERC5 APOL6 H2BC4 HLA-A SLFN5 BTN3A2 ZC3HAV1 TRIM25 RSAD2 STAT2 SLC15A3 SDHB SAMD9 IFI27 HLA-F MX1 TRIM21 DTX3L LGALS9 PARP14 BTN3A1 APOL1 DHX58 EIF2AK2 CMPK2 DDX60 LAP3 PARP9 BST2 IFI44L HELZ2 HLA-B RNF213 TRIM69 B2M IFIH1 PSMB9 LY6E ISG15 SP110 IFI16 STAT1 LGALS3BP

Column: DataSheet_4.xlsx-CF_control_vs_CF_VZV-ensembl_gene_id
Caption: used to analyse normalized data by manual gating. Pre-gating was performed as shown in **Figure S1**  Click here for additional data file
Genes (912): SMPDL3A STK39 BEX2 FRMD6 SELENOM CTBP2 LINS1 HSPBP1 CXCL3 FGF5 LGALS1 SERPINB9 DBP APLP1 TNKS2 BMP2K TREML1 EML3 ADAP1 G6PC3 GGA2 IGFBP4 CACNA2D4 TBC1D23 NOP10 C5orf24 LIPA TULP4 SERPINF1 ADA2 GPC6 SELENOP ANGPTL4 ETS1 FAM78A PLEKHG3 CHCHD6 HKDC1 LRRC58 BCL11A SLC31A1 NDUFB10 PITPNA ZSWIM8 HOMER2 PHB2 CUL7 WDR43 FSCN1 CRYM EFHD2 CISD2 SETD9 KDM5C ASPNAT BTG1 SELENOV ZNF697 BCAR1 NR2F2 COL11A1 TELO2 CLIC1 MEIS2 CAPN1 ADAMTS9 RASSF8 PIK3R6 CCL24 ZFHX4 PCTP COMMD4 OAF PSG4 TSC22D4 NPPB FCGRT SLCO2B1 TPM1 FUOM MYDGF MNMIP1 DUSP8 HPS1 PRDX5 TOLLIP PYHIN1 ARMC5 TNFRSF12A SDHC TNFAIP2 KCNAB2 CCT2 TMEM37 AKNA F3 SDSL RRP1B FBXL15 GTPBP6 ZSCAN9 IGFLR1 GSTM4 MAF KMT5C HSPB8 RPS19 B3GNT7 DBN1 FBN1 ZNF266 EVA1A MATCAP1 MFNG CXCR4 IL7R CCL22 PGAP6 TAF15 DCBLD2 ARHGAP1 RAB11B CMTM4 MSL1 PRAF2 OLFML3 FLII CDH12 LY9 ZMAT3 GYPC SLC48A1 C1QC LARP1B CSRP2 CCDC80 LARP6 CAMP XPO6 CCL2 ABL2 RAB3IL1 IVNS1ABP TRAP1 PAK1 DLG3 RUFY3 CCR7 TECR CHLSN CAP1 RHOB DNPEP TST ABHD17A SIGIRR EBNA1BP2 PGAP3 FHL2 ENO2 WWC1 AHNAK2 ADGRE2 CAMK2N1 SH3BP5L CTSK NOP56 CYTH4 RAN UCK1 SLC9A9 AP2A2 ARHGAP18 WDR11 BEND7 BBX ELK1 SBNO1 DDX23 TPM4 ZNF232 EOLA1 METTL25B LSR ADM ANKRD30B HAAO PEX16 SLC2A8 MAP1B RAI14 LUZP1 PRSS36 PMVK SIX3 DSP SPAG4 CTSF SND1 BACE2 CHID1 HERC1 DNAJC17 CST3 MBD4 PRAG1 LAMP3 RNH1 APRT PHLDB2 C6orf132 HIC1 TBC1D3F HTRA4 SPEN TGM2 ZBTB18 SORCS2 TEPSIN PHF7 ESF1 RGS19 SOCS4 SH3RF2 MT1E MAP3K11 RALGDS ATP6V0D1 GATAD2B AKR1A1 PTP4A2 RUBCN OXSR1 GNA13 NFIB PSG5 NACA2 SSBP4 SERTAD1 OLR1 ENPP2 RHOG SLC26A11 FHL1 NDRG1 NRM LPIN1 TDRP WASF2 ENGASE TNFRSF10B PLTP RBM23 OCIAD2 PHLDA2 SEMA4A TFEB GADD45A PDE1B NSA2 CASP9 SULT1B1 UCHL1 GGCX YTHDC1 IGFBP6 MICAL1 FASN MSX1 INF2 PNKD TLCD3A SLC25A35 TERF2IP PPM1G SGSH ZNF618 MBTPS2 TMX3 RLIM DOK2 SLC7A5 SP1 BLVRB SCAP HSBP1L1 GFRA1 ABCB5 OSMR PYGL DOK1 TSPAN4 TMEM45A RNF166 IRX3 FZD6 FDPS WASF1 MGST3 GDF15 PTPN6 NIPAL3 FCMR RILP SPHK1 SNN DHRS2 IL11RA PHETA1 SLC11A1 POLR2L CCDC88B NAGA NSRP1 CTXN1 MARCKSL1 ITM2C CHCHD2 ATP5MC2 FLRT2 SREBF1 KLHL29 AP1B1 GFUS RHOU TBC1D3I NEURL1B SLC25A11 SCAMP2 CEP170B SDC3 RBM26 EGFL7 DDR2 TUBB6 HPSE ABCG1 LPAR1 RNPEPL1 SUSD1 HPGDS TMEM176B TGIF1 SIDT2 TBC1D3L DNAAF9 HIRIP3 BTG3 STRIP2 CISH C22orf23 GATM PRSS23 QPRT SMAD6 DNAJC5 BAIAP2 FTSJ3 BATF PMPCA COL4A2 PGLS PRRC2C TCP11L2 PGM5 ITGA3 SHKBP1 PLPP2 TGFB1I1 TSPYL2 OTOA IFNLR1 MBP TRMT2A IL13RA2 PXDN ANAPC11 TM4SF1 ATRAID PARVA MXD4 OTX2 CACNB3 ZNF138 CD14 PPP1R13L TAF12 ZFP92 NFKBIZ CTPS1 CHAMP1 VWA5A PEA15 SLC38A6 CHST3 IFFO1 SDC2 DENND10 CTTN IFI27L1 RALGAPB TCF7 FAM171A2 TSPAN14 PLBD2 FBXO32 ANKRD1 SEPTIN9 KIFC3 NRP1 C1QA HIVEP1 GAS7 RIMS3 TPD52L2 MLF2 BCCIP LAMTOR4 PEX39 FOXC1 GAA CBX4 SCD CD4 PLS3 ARSD PTPN23 STARD3 SLC39A7 PLA2G4A RASL10A LSM14B JOSD1 TOR2A PSAT1 ENAH CCND1 COL8A1 RAP2A ACSL4 NAV2 LAPTM4B ARPP19 KLHDC8B FXYD5 PARVG PTGES PLIN2 STAT3 MAPK3 TRIP6 KRT31 RNF181 RRAS2 UCP2 HGSNAT GBA1 EMP2 CS FAT1 ARHGAP4 DDX51 RHBDF1 PITHD1 P2RX1 TBC1D9B MRTO4 FAP GK NAGK BEST3 TPP1 PRPF40B CYB5R1 ATP8A1 FYRD1 PPP1CA AHI1 METRN GTPBP4 KDELR1 LIG1 BOD1L1 RB1 HSPA1A HECTD3 STAT5A PRADC1 ARHGAP9 PALM2AKAP2 SEZ6L2 BHLHE40 MAP2K6 SQSTM1 DST ATP1B1 PSG8 TUFT1 SLC15A3 NPIPA9 POLDIP3 VAV2 CCN1 H6PD HDAC7 ADAMTS7 HES1 PGM1 SNX8 GGACT NBPF20 EPHA2 SLC40A1 MS4A6A HMG20B PXK DUSP5 CALM3 APPL2 DBNDD1 PRKCB TRPV2 TALDO1 KRT8 MCRIP1 EGFR MPEG1 BCL6 SIRT2 CLSTN3 GNGT1 ELK3 CYGB KCNJ5 FKBP10 ARID5B FOLR2 TRPM2 RNF40 SKIL FAM110A PRKAR2A MMP7 CDC42EP1 RGS16 SSH3 POR SPRED3 H2AJ ANXA3 TMEM18 ZFAND3 LAT2 FAF2 SMPD1 FCER1G SULT1C2 SH2D4A TOP1 RBPMS IMPDH1 TACR1 NAT14 LITAF SLC16A5 IL4I1 ALDH1A2 AMIGO2 ADAM12 ARMC9 ATP5F1E PLCB4 ALCAM SMARCD2 FRMD4B UBXN4 VPS25 PDGFA SNRPA1 RIN1 EIF1AX ZNF853 HIVEP2 MPRIP ZMYND8 BCAR3 APLP2 EEF1D GNL3L PIK3R1 MYLIP HS3ST3A1 ABCA1 ARID3A CYP27A1 INKA1 SNRPA MET RLF HRH2 AP1S3 IRF5 KLF3 PPP1R2 KHDRBS3 LTB4R CRYGS PPA1 APEH MYO1D REXO2 RTN4R PDGFRB CTNS PKD2L1 PIK3IP1 GTF2E2 SLC2A6 ACVR1 ABCC5 SLC37A2 TECPR1 KRT18 LST1 VDR SP100 DBNL PLAAT3 OSGEP RGL1 FICD GPRC5A PDXDC1 UBL5 ZNF786 BMPER NT5E KLF5 CNN3 FAM216A ANXA1 GPAA1 LHX2 NCKAP1 SCUBE3 BRD7 PRKAA2 RASSF3 RAB32 TMEM86A SH3BGRL3 CLIC6 ACSF3 TMEM191B SNRPD1 CUL9 AMDHD2 RANBP1 HCLS1 BET1L CCDC148 NKX3-1 CAB39L CTSA HSF4 BNIP3 VPS9D1 SCARB1 VGLL3 NAXD MMS19 ULK2 NQO1 CASP2 GMFG DAB2 DHCR24 RBM25 ZNF703 TSPAN5 METTL3 GOLGA8A TOP2A CAVIN1 PTPRK SRPRA FES ZSWIM1 PSMD6 ADTRP THRA ELAVL1 NEXN ZBTB38 CYP2S1 MT2A USP16 DLL1 TRIM58 PTPRF SCAMP3 NECTIN3 HADHA CD44 PERP ZNF493 COMMD6 UBXN6 TBC1D3H S100A10 ARHGAP45 PLA2G15 EPOR CLSTN1 LHFPL2 RANBP10 EFHB DCTN3 TOX4 SLC27A4 DHRS11 SYK DCUN1D2 CSRP1 AK4 ST14 TIMM13 SLC6A15 GSR DERA GGH OTUB1 MBOAT2 S100A9 GGTLC2 NDUFS3 GNG12 TEAD1 HRK STK32C ARHGAP27 SLC7A1 CD38 PMS2 SCAMP5 ADIPOR1 NDFIP2 TBL2 GOLGA8B HAS1 PPP1R12A CAPZB TLE3 NUBP1 CXADR CD28 ATP8B2 PITPNB TSPAN3 NF2 SESN2 BAG3 SCAMP4 ADI1 PLXNB1 PEPD LTBP2 PTK7 STC2 C3 FBN2 MAN1C1 FER KDM2A MTDH LAP3 YEATS4 MRPL14 IRF4 HLA-DMB SRBD1 PLEKHG4 PSG1 ALKBH7 ZNF721 MAFB TMED2 DMKN ASPH DDX21 ITGA2 CD163L1 GPAT3 LDHA DYNC1I2 ACSS1 SNRNP70 PREX1 BIRC3 HS1BP3 AP1M2 LOXL1 FBRSL1 TRMT6 ANKRD9 HDX SSR4 ANXA6 RPS6KA4 PLD3 ZNF704 RBM42 AJAP1 KRABD4 SLC39A14 ZNF395 GIMAP2 RGS17 EIF3J PAWR SEMA3C MKNK2 DGKD SLC18B1 MCAT SLC31A2 SLC38A1 GGA1 ABHD17C PNN DDAH2 DAW1 STAB1 CYRIA WDR91 PLA2G2D NEDD4L HLX TESC RAPGEF2 IL18BP SLC66A3 GSTM2 MPP2 UBR5 TMEM191C CXXC5 COMT UCK2 SLC38A7 UPF1 AKAP9 SYT17 FTL CPAMD8 SEPTIN8 IMPA2 S100Z SLC29A3 C1QB LARGE1 HFE GLS CBX6 COPS7A GAB3 EIF2D GULP1 SALL4 NIPSNAP3A GSPT1 COQ5 SCN1B TTC31 UQCC5 PFKL MRNIP RALY GNAI1 NINJ2 KRT34 NID1 ITGB8 SLC67A1 CCT8 FERMT3 MED21 GHDC ARHGDIB SNX11 TRAF3 CR1 TTC1 VDAC1 ZNHIT3 IL11 JAML MGAT5 ACADS ARL4C SDHAF4 SH3RF3 YAP1 IL33 TBC1D3 SORBS3 TGFB2 PRDM16 NCF4 GSTP1 ZC3HC1 PKD2

Column: DataSheet_4.xlsx-CF_control_vs_CF_VZV-uniprot_gn_symbol
Caption: used to analyse normalized data by manual gating. Pre-gating was performed as shown in **Figure S1**  Click here for additional data file
Genes (916): SPEN CR1 PEX39 ZSWIM1 CRYGS PRAG1 MT1E CAPZB YAP1 GULP1 PTPN6 KDM2A CD4 PLAAT3 COMMD4 PNN PALM2AKAP2 GFUS GTF2E2 CD28 CAB39L CCR7 NPPB AKAP9 FZD6 HPS1 ANKRD9 ENPP2 BMPER SLC38A6 NF2 ASPH ZNF704 TMEM191C ADAMTS7 PITHD1 SP100 RANBP10 ZNF493 ZBTB18 VPS9D1 LHFPL2 FTL WASF1 TLE3 MTDH VWA5A TMEM191B CCDC80 DNAJC5 C1QA TNFRSF10B TALDO1 SLC31A1 GTPBP6 SYK DCTN3 RHOG RAPGEF2 HECTD3 LARGE1 SND1 MEIS2 ARHGDIB BET1L SOCS4 SLC48A1 NIPSNAP3A RALGAPB CBX4 SH3BGRL3 IFNLR1 KDELR1 FER TSPAN14 TTC1 C22orf23 S100A9 ANXA1 OAF IRF4 TBL2 IL7R EEF1D AP1B1 PRPF40B SERPINF1 SALL4 S100A10 PRDX5 NR2F2 FAT1 MBTPS2 MBOAT2 PGLS ATP1B1 ELK1 ABHD17A GGH ARMC9 SHKBP1 MATCAP1 TEAD1 TMEM37 KLF5 MARCKSL1 CHLSN CMTM4 ATP5F1E FRMD6 PDGFA SYT17 DHCR24 CXCL3 RHBDF1 F3 ADA2 RNF40 SLC25A11 TM4SF1 ZMYND8 HSBP1L1 ITGA2 MAFB TELO2 MRNIP HTRA4 TGIF1 C6orf132 TBC1D3H SLC31A2 MBD4 MYO1D TMEM18 BCCIP REXO2 ABCB5 SEMA4A BNIP3 CS SCAMP5 WASF2 VDR OXSR1 ZSWIM8 FAM78A RAB32 LDHA SLC2A6 NEDD4L AMIGO2 PSG4 VDAC1 SLC18B1 GAS7 IL18BP BIRC3 HAS1 TRMT2A CTBP2 FAP TBC1D3F GK CASP2 SLCO2B1 DCUN1D2 XPO6 TGM2 SLC29A3 LINS1 BTG3 CYGB CBX6 CUL7 SLC67A1 RGS17 SMARCD2 EPOR IGFBP6 TBC1D3 TBC1D3I ZNF232 RGS19 KLF3 TOP1 SDC3 CYTH4 FYRD1 TOR2A OTUB1 TIMM13 MT-ATP8 RAN SMPD1 SLC25A35 ARPP19 FHL2 IMPA2 PIK3R1 FBXO32 COMMD6 FCMR GIMAP2 SCD SQSTM1 METTL3 APLP2 SSH3 GAA GNL3L RBM25 MS4A6A TRIP6 ATP5MC2 GPC6 SLC26A11 TREML1 AP1S3 G6PC3 PLA2G15 S100Z YTHDC1 PAWR ARID3A CYP2S1 GNGT1 FTSJ3 LTB4R IFFO1 ADIPOR1 TGFB2 PLIN2 NDUFS3 SNRPA GPRC5A PTPN23 CPAMD8 RLIM CTXN1 GGA1 DDAH2 DUSP5 HRK NACA2 RAP2A CLIC1 DLG3 CACNB3 ATP8A1 UPF1 PERP RBPMS ITGA3 SLC39A14 CXXC5 COL8A1 TOP2A DSP SDHC HIRIP3 CAMK2N1 ARL4C ACADS EML3 ACSL4 FHL1 CDH12 DBP PARVA KRT31 MSL1 POLDIP3 IMPDH1 PITPNB TSPYL2 UBXN4 GNAI1 BAIAP2 ACSS1 SGSH BCL6 PLEKHG3 FOLR2 FKBP10 ZNF703 PPP1R12A PPP1CA RAB11B ABCC5 MYLIP PITPNA GGACT TSPAN3 CCND1 PFKL NSRP1 GGCX DAB2 LITAF SCAP PHB2 TNFAIP2 HERC1 SH2D4A SRBD1 EIF1AX RASSF3 GDF15 LSM14B CCT8 PLXNB1 GPAT3 CNN3 TMEM176B RILP EOLA1 STAT5A FOXC1 ZNF266 LST1 SNX8 PGM1 CTNS PNKD METTL25B DNAAF9 SORBS3 RASL10A FASN SESN2 FCGR2C TGFB1I1 KHDRBS3 RAB3IL1 GATAD2B ZMAT3 MRPL14 BTG1 IL13RA2 YEATS4 PTP4A2 SELENOP CTSK MMP7 SERPINB9 PTPRK CRYM HGSNAT HRH2 CSRP1 MAP2K6 NFIB APPL2 CD38 H6PD LIPA ANXA6 ZFAND3 SDHAF4 TMED2 SEZ6L2 IL11RA NFKBIZ TSPAN5 CCDC88B BATF LAMP3 CYP27A1 MT2A HIC1 IL11 ZNF618 TRAP1 MPP2 NBPF20 NKX3-1 DBN1 VAV2 BAG3 MAN1C1 SLC39A7 LAMTOR4 SEPTIN8 HPGDS GTPBP4 DOK1 HIVEP2 SELENOM WDR91 DDX51 CCT2 PLA2G4A DDR2 CAMP AJAP1 SCAMP4 NUBP1 CEP170B OCIAD2 SEPTIN9 GGTLC2 CLIC6 NT5E PIK3R6 AP2A2 GLS ZC3HC1 ST14 C3 GPAA1 GSPT1 SH3RF2 KRABD4 MGAT5 BCAR3 PEA15 OTX2 ADI1 ADGRE2 ZNF395 ARHGAP1 GSTM4 CAP1 BACE2 PGAP3 RB1 SLC66A3 SCAMP3 DAW1 VGLL3 HMG20B PXDN CHCHD6 PLEKHG4 APRT IVNS1ABP KIFC3 FSCN1 DHRS2 PLA2G2D ABL2 SEMA3C CD14 COL4A2 H2AJ MFNG ZNF853 FBRSL1 ITGB8 PRKAR2A LPIN1 ALCAM PHLDA2 NOP56 CHID1 SLC6A15 GSTP1 NDUFB10 PHETA1 PMPCA CHAMP1 CLSTN1 LAP3 FLRT2 FDPS WWC1 C5orf24 ADTRP GSTM2 SLC40A1 NAT14 GHDC SIDT2 TUFT1 CISH SLC15A3 HKDC1 EPHA2 GNA13 MNMIP1 SULT1C2 ZNF138 BHLHE40 RBM26 SLC16A5 ANXA3 ARHGAP4 TRPM2 FICD GOLGA8B ZFP92 RPS19 CLSTN3 SCARB1 SLC27A4 MGST3 TRIM58 HDAC7 GBA1 SLC38A7 LIG1 DNPEP ANGPTL4 HS1BP3 HSPBP1 HAAO PARVG RUFY3 ELK3 MRTO4 FCER1G SMAD6 TBC1D9B B3GNT7 UQCC5 PPM1G MAPK3 SDC2 SKIL CTSA OTOA KCNAB2 DDX21 ITM2C STAB1 UBL5 TTC31 P2RX1 TPD52L2 EVA1A SPAG4 APEH CAVIN1 PGAP6 SPHK1 NEXN PLCB4 COPS7A PYHIN1 BOD1L1 TSC22D4 KRT8 JAML SLC2A8 IFI27L1 LUZP1 RNF166 NEURL1B HLA-DMB FBN2 GAB3 RBM23 RGS16 USP16 TRMT6 PHLDB2 IL33 LAPTM4B UBR5 PIK3IP1 ETS1 PSG8 RALY DDX23 CST3 DYNC1I2 SNX11 VPS25 ZBTB38 NIPAL3 SIX3 HSF4 TST FAM171A2 KLHL29 PYGL PLS3 NSA2 LPAR1 DOK2 LTBP2 RUBCN EBNA1BP2 PDGFRB TERF2IP KDM5C POLR2L GMFG NRM NAGK NCF4 C1QC INF2 FGF5 RHOU LARP6 STAT3 PMVK HES1 EGFL7 BBX POR AHNAK2 RIN1 SLC38A1 TPP1 ASPNAT BLVRB SULT1B1 IGFBP4 UCK1 SNRPA1 EIF2D ACVR1 PRSS36 CD163L1 MMS19 DST SNN PSG5 ULK2 DHRS11 FXYD5 MAP1B ZNF721 PCTP FERMT3 HIVEP1 ABCA1 ANKRD1 ARHGAP18 STARD3 PEX16 ESF1 HOMER2 FLII DNAJC17 SPRED3 UCP2 CHCHD2 DERA HDX ANKRD30B CACNA2D4 CTSF ALKBH7 PRRC2C FAM110A APLP1 GOLGA8A TULP4 TMEM86A FBN1 PPP1R13L TDRP TECR CXADR SORCS2 CYRIA EGFR SSR4 NINJ2 NECTIN3 MED21 MICAL1 MKNK2 CD44 TFEB RALGDS SLC7A5 CHST3 PPA1 PGM5 RNPEPL1 BEX2 CCL2 ATP8B2 RRP1B SERTAD1 PLPP2 ZSCAN9 SELENOV SETD9 NDRG1 PAK1 PRDM16 TPM4 COQ5 ARHGAP45 AP1M2 CCL24 DUSP8 LY9 TSPAN4 ARSD INKA1 SSBP4 UBXN6 FAM216A SREBF1 HS3ST3A1 RANBP1 GGA2 TAF12 ENAH ZNF697 ABCG1 BCL11A ARID5B UCK2 SLC11A1 ATRAID FCGRT LHX2 CALM3 TMEM45A NQO1 CASP9 PMS2 HCLS1 ENO2 LRRC58 MAP3K11 PLTP DENND10 NRP1 SLC7A1 AKNA GSR SMPDL3A MET NCKAP1 GYPC DBNL GFRA1 GATM TPM1 DBNDD1 GADD45A TCP11L2 ADAP1 TBC1D23 CCN1 JOSD1 ANAPC11 HPSE KRT34 RGL1 EIF3J FUOM PSAT1 EMP2 SP1 SLC37A2 FRMD4B CCDC148 CSRP2 BCAR1 PTGES CTTN CXCR4 SCUBE3 SIGIRR PDE1B EFHD2 PHF7 BEST3 BRD7 CYB5R1 ADAM12 KLHDC8B PSG1 MXD4 IGFLR1 TACR1 IRF5 NPEPL1 SCAMP2 WDR43 PRSS23 AHI1 COL11A1 FES ACSF3 PPP1R2 ATP6V0D1 CCL22 PRKAA2 SCN1B SH3BP5L ALDH1A2 HSPB8 ELAVL1 RASSF8 RPS6KA4 AK4 NDFIP2 KCNJ5 KRT18 COMT PLBD2 DLL1 GNG12 RLF PRADC1 SNRPD1 CDC42EP1 SH3RF3 PRAF2 LSR HFE TAF15 CUL9 ENGASE KMT5C STK39 LOXL1 LGALS1 PTK7 PSMD6 ZFHX4 LAT2 ARMC5 UCHL1 STRIP2 SDSL DMKN RTN4R FBXL15 OLR1 CISD2 BMP2K ADM NAGA OSGEP WDR11 SNRNP70 NAV2 PKD2L1 ZNF786 EFHB RNH1 QPRT PDXDC1 BEND7 RAI14 SUSD1 MCAT OSMR TMX3 PXK RRAS2 TCF7 CTPS1 ADAMTS9 MYDGF NOP10 HADHA TRPV2 STK32C ZNHIT3 LARP1B DCBLD2 MCRIP1 TEPSIN MLF2 METRN PRKCB IL4I1 TNKS2 TBC1D3L SBNO1 RHOB MSX1 DGKD FAF2 IRX3 CAPN1 THRA TRAF3 SOD2 RBM42 HSPA1A STC2 HLX NPIPA9 TLCD3A OLFML3 MBP AMDHD2 TOX4 NAXD RNF181 TNFRSF12A MPRIP MPEG1 TUBB6 TECPR1 PKD2 SRPRA ARHGAP9 TOLLIP NID1 AKR1A1 PREX1 PLD3 PTPRF SLC9A9 RIMS3 ABHD17C ARHGAP27 C1QB TESC PEPD MAF SIRT2
